Paper: PMC11988855
Gene lists read by software from the paper's tables and supplementary files (Rummagene). Names were converted to human gene symbols, whatever the organism studied; row order is not kept.

Column: ijms-26-02833.nxml-Table_1-Unnamed_0
Genes (8): METTL16, METTL3, YTHDC2, FTO, HNRNPC, ALKBH5, IGF2BP2, ZC3H13
